Source: Rummagene, which extracts columns of genes from supplementary tables. Genes are given as human symbols even where the study used another organism, and not in the table's order.

Genes (5): HTR1D CTLA4 SPRR2E ICOS CCR4
Column: BMRI2021-6657767.nxml--Gene_ID; BMRI2021-6657767.nxml--Ensemble_ID
Caption: 7(a)–7(f)). Finally, SPRR2E, ICOS, CTLA4, HTR1D, and CCR4 were selected as key candidate genes (**Table 2**)  The candidate DEGs screened out by survival analysis were significantly correlated with overall survival in HNSCC patientsENSG00000203785ENSG00000163600ENSG00000179546ENSG00000163599ENSG00000183813

Paper: PMC8032525
